Paper: PMC11479405
Gene lists read by software from the paper's tables and supplementary files (Rummagene). Names were converted to human gene symbols, whatever the organism studied; row order is not kept.

Column: medi-103-e40081.nxml-Table_1-Gene
Genes (51): AKT1, ALK, ARAF, ATM, BARD1, BCL2L11, BRAF, BRCA1, BRCA2, BRIP1, CCND1, CCND2, CCNE1, CD274, CDK12, CDK4, CDK6, CHEK1, CHEK2, CTNNB1, DDR2, DPYD, EGFR, ERBB2, ERBB3, ERBB4, FGF19, FGF3, FGFR1, FGFR2, FGFR3, FLT3, HRAS, IDH1, IDH2, JAK1, JAK2, KIT, KRAS, MAP2K1, MDM2, MDM4, MET, MSH2, MTOR, MYC, NF1, NFE2L2, NRAS, NRG1, NTRK1
